Paper: PMC5410061 (part 12 of 13)
Gene lists read by software from the paper's tables and supplementary files (Rummagene). Names were converted to human gene symbols, whatever the organism studied; row order is not kept.

Column: 12864_2017_3719_MOESM3_ESM.xls-Book4_Peaks_related_genes_in_LA-Unnamed_8
Caption: recurrent peaks among 4,544 expressed genes in LM, and 2,826 m6A recurrent peaks among 2,1**3**  data 1. m6A peaks and related genes in muscle and adipose tissues. (XLS 3209 kb)
Genes (313): BMP4 AHNAK RAB13 ERP29 GIMAP6 ZNHIT2 STX16 ALDH5A1 BPNT2 FBXW7 STN1 C5AR1 ALG11 CD93 LIMK2 ARID1A ALG12 RIPK3 TACC2 CCM2 IGFBP5 LRIG3 DOHH MAP3K14 IER3 NFAT5 CTU1 CHMP6 PPAN ULK2 USP20 IQCC SPO11 RNPEPL1 RNF157 PDE4B C11orf68 NOB1 IL17RC SPAG7 ANGPTL4 TSC22D1 ITGAL GAS2L1 STK35 FRMD3 CYB5D2 PRRX2 HYI PER1 ZBTB16 PTPN1 ICAM1 TNFRSF1A ISCA1 RIPK1 MGAT2 PLK2 S1PR2 P3H1 RHOB PLXND1 MECP2 MLXIP ZNF524 LMO2 ANKRD54 LRATD2 THAP3 ITGA5 TGDS LDOC1 NIBAN1 GAB2 C1QTNF2 FOXK2 TMX4 GADD45B TFE3 TBC1D10B ACP2 SPRY1 ETS2 ENG FOXO3 RNF4 RBM25 ABL1 ASB6 CLEC3B PIAS4 ATG2A GPER1 DES MBD3 TMEM44 CD40 EMILIN1 PCNX3 RIPOR3 UTP3 AKAP13 PHLDA3 CHTOP ICOSLG CD248 JUNB TRADD PPP6R2 TUT7 CLIC5 MRPL16 ATP2A3 NFKBIL1 ADM TENT5B TARBP2 ZNF395 MKKS NSUN2 ACIN1 TMEM53 DOK1 SLIT2 ULK1 WRNIP1 IKBKG PLOD1 MTMR1 CBX4 RGS3 PHF13 MYH11 NARF EIF4G1 NTMT1 H1-3 TNRC18 DIPK2B TMEM42 AFG3L2 CUL9 MAP3K3 TMEM185A SCO2 SH3BP2 ARL4A CREB1 CCNQ P3H3 RAB20 PPP1R16A SDHAF1 ZNF830 EBP ARHGEF15 DEAF1 PLAUR CHST7 ABLIM1 RABL6 USP4 UQCC3 FAM20B LRRC32 AP5B1 ACVR2A SEMA3F ABCA1 ERBB2 TRIM21 CBR3 DNAJC3 TMEM204 ASRGL1 UBALD1 CDC42EP4 WDR45 FGF18 UBE2Q1 MED11 SLC25A28 ANKRD39 GPAT4 PEX12 ABCF1 IL17RA ENTPD1 ZNF768 TCAP LETM1 ISG15 SOD3 B4GALT5 CTBP2 C1orf74 PDIA4 PTH1R RIN3 ICAM2 GMPPB PRRT2 MCAT DNAAF2 MRPL21 ATF3 FOSL1 REXO4 GADD45GIP1 ITGB1BP1 SNX17 CTSZ ZFP64 RGS1 MTSS2 MRPL14 PCDH12 MRTO4 PKD2 HPS6 KIRREL1 NR2F1 SIN3A UCP3 YWHAG PAGR1 CES1 NRP1 RALGDS GTF3C5 UROD GADD45G SLC37A3 TOR4A C1orf174 UROS ST6GALNAC2 ATRN RUNX1T1 HLX VEGFA EPHA2 CD14 SMC1A SSU72 CNPY3 HTRA3 CSK SRSF4 FBXO32 ZBTB7A DDX20 LRRC66 EFNA1 NDUFS6 MUL1 SNED1 C1QTNF7 POLR1G FAM43A TSR3 FAM20A IKBKB FOXO1 LRP3 CPXM1 ANKRD11 MAF1 POP7 SLC66A1 NUB1 MRPS34 NUBP2 LDLRAD4 WDR4 CDC42EP2 KCNJ8 PLCG1 RFLNA SCAF8 TMEM80 MED9 PEAR1 NKAPD1 VIPR2 LTBR STX11 NAT9 COG4 PCCB BNIP1 ZFP2 PLAT GPATCH4 ZRSR2 ASPA EGR2 TRIM47 G0S2 ATF5 ABI3 ACVR1 SMPD1 MGRN1 OLFM1 IL4R PAF1 TAB1 CDS2 NHERF2 NOTCH4 NFIB GASK1A

Column: 12864_2017_3719_MOESM6_ESM.xls-Book1_Specific_genes_in_LM-Unnamed_4
Caption: Although some m**6**  data 4. Different peaks related methylated genes in muscle and adipose tissues. (XLS 2947 kb)
Genes (597): VKORC1L1 HIPK1 EHD2 APBA3 ZFP36L2 ANKRD9 PPTC7 UBTD1 CRKL DCAF7 SPAG9 FOXO1 C2orf42 SLC44A1 MMP14 PRKAG3 LRRC8A CMAS PRDX4 LAS1L ZNF628 DGCR8 PCCB IMP3 TPM4 FUNDC1 SUN2 ECSIT STK25 RILP PPP1CC SIX4 ANXA2R PIGY RPS6KB1 NDUFC1 ANO5 SYNPO2L NCK2 DCUN1D5 PUM1 SLMAP ILRUN BIN1 JOSD1 VIM JMJD6 ADI1 ADCK2 TRAPPC2L CASZ1 ZHX2 CST6 MAPK8IP3 RRAGD LRCH4 TASOR MRPL40 TADA2B PDCD5 NOP53 TTC9 MAFF CDC37L1 CLPX CST3 RAB21 COA4 ATXN7L3B MBNL2 FSCN2 FAM8A1 BBLN SAV1 KIFBP MYO18A C14orf119 PSMD7 REX1BD PLPP1 MEMO1 RPL36A PRSS23 EGR1 C1orf50 AKIRIN2 GASK1B STIM1 LMOD2 APOE PCED1A OAZ2 DET1 BRD4 RNASEH2A KY PSMD2 FEM1A NANOS1 TMEM259 GYS1 TBCB URI1 JPH1 CDK2AP2 RANBP1 YWHAG PERM1 VPS72 MRFAP1 DNAAF2 NUDCD3 SLC44A2 ZFP36L1 CLIC5 CCDC71 S100A16 CD164 TMUB1 ESRRA ATG3 SLC12A2 BRIX1 MACROH2A1 SLC10A3 CLTB GRN SNX21 DYNLRB1 YKT6 STARD10 INO80C RNF7 PI16 ARPP19 C1orf35 PLA2G12A BYSL AKIRIN1 HIVEP2 WNK2 AHCYL2 MINDY1 GPAT4 CLIC4 DMPK KLHL30 TSR3 PPP4R3A UBALD2 SPCS1 LATS1 PPP1R26 ACBD6 NOS1 ZNF696 LUC7L RBM42 SRRT EMC9 UCP3 IGFBP7 RALBP1 TPM3 PROB1 ARAF PPM1J CFD ZBTB48 ANKRD13C GLRX5 MYOG MTA2 PSMD6 BHLHE40 BPNT2 SNAP29 LZTS2 PRMT1 ADPRHL1 KAT6B KAT8 EIF4EBP2 DUSP10 SLC35A4 EDF1 NOL3 NOTO NXT1 TMEM59 MIEN1 FASTK SMG5 SMTNL2 GPC3 RARRES2 CDC37 AIFM1 GYPC FAM174A FAM32A CDKN2D GET3 DPT THAP11 ZNF524 SGPP1 MSL2 SDHB LACTB EPM2A NTN4 CCNL1 AK1 COL6A2 LRIG1 KCTD12 USP21 USP2 ATG4D TIPARP UQCRQ BRD10 DHX32 CPD TXNDC15 FAM78A MLEC BMPR2 DEAF1 RBBP7 ZNF672 NOSIP EMC8 ZNF768 UBE2Q1 PHPT1 RCN1 NUFIP2 SYAP1 MTMR14 DOHH RANGRF TNNC2 MAZ RAD23B PIGQ CACNG1 ANKHD1 C19orf53 DAG1 TGFBR2 NDUFAF1 MCRIP2 NPEPL1 SUDS3 ECI1 ATXN1 KLF5 ANGPTL4 ACTR2 MIB2 PPP1R3G IKBKG HSPA2 MAPK14 RITA1 LMNA SAP18 KCNB1 APLP2 SUMO3 UPRT MUS81 RNF128 UAP1 FSD2 PARP3 HSD17B8 CD63 BOLA1 MYC ANKRD40 E2F6 SIX1 PPP2R5B BICRA EXOSC4 GALNT15 TNKS2 RBM38 DEPTOR CPOX IGFBP6 LONRF3 FITM1 FUT1 FXR2 HBEGF IRF2BPL ARPC5 PEDS1 GNAS PTOV1 MRPS24 GSK3A HMGN2 HOXA6 AKT1S1 KIAA0513 SSR1 ZNF646 JMJD4 NRIP1 SPTSSA HDGF RPP25L MTFMT TPST2 PARP1 TRIM72 TPM1 COG1 RNASE4 SRPK3 PDP1 CAVIN4 TIMM13 FOS TRIR PTPA HSPB3 LHFPL6 KCNJ11 TBCD FZD7 KLHL33 RSPRY1 PSMG1 CCDC6 CNRIP1 ACSL1 CDK9 CARNMT1 SH2B2 CCN1 GPS2 COX6A2 SOCS7 NFKBIA EMC4 RRAS UBALD1 RHBDL1 DR1 POLG SPR COPS9 KLF6 RAB10 PPP1R14C SCN4A BRMS1L CUL4A IRS1 DDT FBXO32 TSC22D2 AEN CPEB3 STARD7 FN3K KCNJ8 GARRE1 DUSP29 RING1 ACKR3 PHOSPHO1 CDKN2C GOLGA4 DIAPH1 DUSP28 MCL1 CAPN15 PPP1R16A PRXL2B CZIB BAG1 ZNHIT2 MIF ZNF697 NFIL3 GADD45GIP1 SRSF11 MAX APP TUBB4B MRPL9 LMTK2 NFKBIB AAR2 ZNF75D NUP62 NAA50 PER1 ZNF503 THAP7 EIF1AX GSK3B DTNBP1 SLC43A2 SGMS2 CACNA1S PRKACA POLE3 DVL1 MAF1 PEBP4 OSR2 TFPT RPP38 TERF2IP RAB9A PAPOLA TMEM47 MLXIP FGL2 PRELP KCNN3 FKBP4 KDM5C NUDC PENK FRZB SOX11 UBA1 PRPF38B TNIP2 AMIGO1 ANKRD39 ZNF516 FDX2 CNOT11 POFUT4 ATXN7 IGFBP4 BAG5 LTBR PET100 NAA15 CHD8 SWSAP1 CIB1 ANGPTL1 SCN4B DENND4B PAIP1 KLHDC2 ARGLU1 SLC41A1 PLPP7 ACSM5 SENP8 ENHO CSNK1A1 UNC45B COQ8A CLEC3B SERP1 CCDC86 PGAM1 SLC9D1 H1-10 NUS1 MAP4 SOD2 RBM8A PPP1R14B DNAJB2 TESK1 GGNBP2 SMIM12 MRPL3 HR LIPE TLE4 PPP1R3F CACNG6 SHISA2 REPIN1 GAMT PFN1 NAA38 UBE2QL1 C22orf39 CALU MRPS26 PPP1R12B C1QA WAC MORF4L1 YWHAH AUP1 CLDN12 USP38 COX17 DDX59 FBXO31 CHD7 MAP2K7 LENG8 PPP1R3D C8orf82 C9orf40 RAPSN DYNLL2 NARF INSYN1 TEX2 TMEM204 GORASP2 APBB3 STX16 MPC2 ETF1 PCBP4 OGA CTXN3 FEM1B MAP3K14 UQCC4 RPL31 LRRC47 NUDT4 COA3 FBXO9 RAB24 ITM2B ABHD17A HOMER2 NTF4 TMEM243 BCAT2 PPP6R2 ZBED5 PODXL DDI2 SNRK ILK PTEN CACTIN TSG101 MAPKAPK2 MAGEH1 ERI3 CAMK2D KLHL28 FBXL4 FKBP2 PTPN21 RNF19B SLC35F5 TBC1D4 ENG FAM47E-STBD1 SNTA1 TSLIG3C MID1IP1 SNRNP70 CAVIN3 FAM53B P2RY1 ABCD1 KERA CRLS1 FH BCKDHB NELFB TNRC6C KLHL21 RNASEH2C GPRC5C SCAND1 LRRC24 TNIP1 HNRNPH2 TGFB2 DESI2 SCN1B STRIP2 SNX27 RAB18 NR1H2 GRB2 NDUFS6 TRMT112 ATP1B4

Column: 12864_2017_3719_MOESM6_ESM.xls-Book1_Specific_genes_in_LM-Unnamed_5
Caption: Although some m**6**  data 4. Different peaks related methylated genes in muscle and adipose tissues. (XLS 2947 kb)
Genes (1225): FBXO28 NNAT KIAA2013 PDZRN3 ADRA2C HES1 GJA5 CAMSAP1 LMAN2L UBE2QL1 STK25 ADCY1 USP54 SNTB1 SDF4 CREB3 ARAP3 EHD1 ERN1 SENP6 SPOPL PPP2R1B TAGLN TMEM141 ZNF213 MYOC RCN3 DPM3 JAM3 YJU2 ZFP36L1 MAMSTR FZD7 SLC16A1 SH2B1 GEMIN6 ARID5B ZFP30 CACNB1 SH3BP5 FBRSL1 VPS28 DDX47 PITX3 SLC67A2 TRIB1 NELFB UBTD1 PHKG2 SBK1 VCPIP1 RUNX1 ATG13 GMPR THAP12 LRRC42 SDF2 RUNDC1 CSGALNACT2 GID8 RALBP1 CCDC88C TPPP3 TRABD ZNF398 RAPGEF2 TNIP2 IKBKG CCDC86 CCND3 BSCL2 ADIPOR2 SLC75A1 E2F4 GNPTG ZEB1 RPP38 KCTD20 ECHDC2 DDR1 CPD FEM1A INIP RETREG3 RPS6KA2 B3GAT3 HCFC1 SLC7A8 ANAPC15 HSF1 KLHL30 KLHL33 TRIM3 MICU1 PPFIBP1 GLRX5 ZFAND2B EXOSC2 CLK2 AZI2 PICK1 CIC THAP1 CYB5B MPV17L2 IMP3 PPP1R12C PABIR1 GGTA1 MRPL54 CYBRD1 GHR IRAK1 ATXN7L3B MON1B DAZAP1 PHPT1 PRSS23 SYMPK VPS11 GRWD1 RAB8B PYGO1 CNOT11 PENK GPRC5C COA4 C1QC POLR1D TSPAN17 METTL1 MAGEH1 DRAP1 YIF1B LINGO1 IGFN1 ZNF691 ATP6V1F MMP15 ITGA6 ARX TELO2 BCL3 MEN1 ZNF281 RCN1 SLC25A25 SLC25A38 ABHD1 SLC25A20 SERPINE1 BCL9 TRIM7 BRD4 POLR1E ANGPTL2 HOXC6 RNF157 EFTUD2 GBA1 INSIG1 FAM53B FOXN3 RAB11FIP3 LSG1 MEX3C NENF XK GTF3C1 KCNQ5 UQCC4 DERL1 PPP1R10 TMEM160 DUS1L CALR NUMA1 HSPBAP1 HPS6 DHX34 ERLIN1 LACTB B3GNT3 PXDC1 VPS13D RRAGC EGR1 PREP UNKL ICMT KLHL26 XPO6 MRPL9 CCNY MKKS STX6 KCTD12 STARD10 DESI1 TSEN34 PLAU RPS19BP1 SYNC SLC2A4 NSFL1C ZFP36L2 RNF144B RAB3GAP1 ADGRA2 MAP3K14 JOSD1 POLR1A LRRC47 TXLNB JOSD2 ACTN4 HMCN2 ARHGAP1 TMEM177 BEST3 NT5C1A NXN SSR2 TSHZ1 RILPL1 KNOP1 CTR9 OLFML3 IRS1 PDP1 WNT9A AP1G1 DNMT3A POLR3K KY SOX11 MSRB1 CDNF NANOS1 KCNB1 AKTIP ZBTB17 VPS37C SEMA3B KAT5 GSTZ1 AMIGO1 SIX4 FKBP8 ERF LRRC30 KHSRP TBC1D20 ENPP1 CDAN1 TSHZ2 NPR1 CTSC COG1 PLEKHJ1 ACTR5 CARM1 MFSD11 MCRIP2 CC2D1A ZNF148 ABHD17A KCTD2 RPRD1B CHRNB1 BACH1 ABRAXAS1 BCL7C STRIP2 SPOP TNS2 RRAD LRP10 DVL3 GIGYF2 ARHGAP31 HPS4 EXTL3 RNASE4 SCAF1 DVL1 SLC35A4 HEXD HEY1 FUNDC2 ENDOD1 TRAK2 TRIM27 MFAP3 PPP1R3D MYO18B MIER2 FBXW4 ZNF408 TMUB1 PPP1R8 MIF SEMA4D HSPA2 ZBTB48 PPP2R5C HNRNPH2 SCARA5 EDC3 TRAPPC2L SOCS5 RDX DUSP29 ACTR2 RAB29 CD99L2 FAF1 FASTKD5 RRAS CLN8 MMACHC DNAJB1 ATP6V0E1 CDK9 LAMTOR2 KLF4 IL1R1 RHOU ZNF703 LMTK2 MLH3 MRPS11 ZNF275 CSRP1 OTULIN SLC25A19 KLF16 EXT1 CRELD1 TXNL4A MYC ABCF1 EHD2 TAX1BP3 CILP IGHMBP2 LENG8 MAF1 TTI1 DTX2 CLCN3 TRIR BMP1 DDX56 ADCY2 SYVN1 MPI POLR3A COLGALT1 RING1 FAF2 PRR14 CIPC NXT1 LRRC20 PUF60 AP4B1 NTF4 JAGN1 ADAMTS2 CCDC124 HARS1 WASHC1 AKAP8L RORA EIF3A ZRANB1 BNIP3 MLLT1 DPP7 PYGO2 SLC25A36 ZNF282 C19orf53 GPANK1 CHRDL1 MAP2K4 CCSER2 ZBTB41 ADRB2 HTRA1 PARP3 SEC22C AGPAT2 WDR82 FAM78A BTBD2 H1-10 WDR47 LRRC14 ZDHHC5 GEMIN7 AARS2 ECI2 FAM107A FBXO21 MBTPS1 CD34 ZNF511 ATG14 PCED1A IAH1 DHX8 RPL36A INO80D SYNE2 PRP4K COMMD9 ZNF839 DELE1 DNAJA4 YAE1 UPRT DUSP7 IGDCC4 CDKN2C CHKB PACSIN2 GET4 TRAF2 DUSP23 ATG4A SLC22A23 VPS18 RCL1 POPDC2 AEBP1 SFRP2 GRB10 PTCD3 BTBD9 TTYH2 SLC25A43 CHMP1A APOE ZNF740 ELF1 RETREG2 ZNF410 RANGAP1 MEF2D ABHD2 ZER1 PODXL2 SMIM12 KBTBD4 BCKDK TTC9 CALML6 NECAP2 PAQR3 PEMT SLX9 SIDT2 CLMP ADPRHL1 RPS6KB2 THRB BTBD3 TRRAP PTGFRN POLR2E CRIM1 TMEM43 ATXN7 DICER1 LRCH4 SATB1 WNT4 PMF1 PPP1R9B SEPHS2 UBD RHOBTB2 ATXN1 PLCD4 MMP14 MARCKS MRPS24 GOSR1 NOP14 PRPF19 CCNL1 TACO1 BLOC1S5 KLHL18 TOPORS LIMK1 VCAM1 D2HGDH KAT7 CA14 CAVIN3 ASB13 LHFPL6 NT5M OTUB1 LSM7 WDR5 TMEM263 BCAM HOMER3 TRAPPC12 FEM1C CCN1 ZBTB10 SIRT3 IVD PRUNE1 NCLN USF1 RNF146 MAPK12 TEAD4 EGFL7 ZIC1 KCNT1 SRP68 MXRA5 ITGB1BP2 P2RY1 LRCH3 DUSP26 BYSL PPP4R3A GEMIN5 GRPEL1 BRF2 USP24 CARNS1 F3 ANKRD2 TPRA1 KLHL21 IGSF3 OGFOD1 MAST2 THBS1 RIPK2 RRBP1 SLC22A5 MED27 ZNF697 PQBP1 EPM2A PPARD NUDT14 SCN4A THY1 RGL2 ZNF652 CARHSP1 GNA12 LRP12 BCL9L RAMP1 CTDSP2 MRFAP1 KCNJ2 TBC1D16 ARMC6 ZNF696 CMTM6 PHLDA3 MYH9 MOCS1 CHMP4B ZNF692 VPS51 MAVS TEX264 RAPGEF1 STIM1 COX6A2 TMEM120B MRPL46 RCOR3 LIN52 TBC1D17 TBC1D13 BOLA1 MAP4K4 SETMAR MRPS27 TMEM259 RPP14 LRRC8B IKZF2 AIMP2 CCDC6 CIB2 ZNHIT3 RABIF RARRES2 MOCS3 CHST10 C22orf39 NEO1 CUL1 DUSP28 CHLSN CBFA2T2 PRMT2IP BSDC1 YIPF3 UNC45A SLC5A6 VPS37B PSMG4 AKT2 EDF1 USP30 NFIL3 TRPC4AP PROB1 SLC16A3 ZNF384 ZFP28 SUPT5H RNF6 GSE1 VAMP8 INTS3 FDX2 ASB10 ZBTB11 CCDC51 BACE1 ZNF70 MMP19 MIB2 TIMM22 PIK3IP1 ADPRS SHC1 ASB2 NAXD DGKZ ACVR1B PPM1L UBE2G2 PC ETS1 KTI12 PAG1 STAU1 PCGF2 TAF11 TBC1D25 RCSD1 ACAD9 NAA10 CNOT8 C1R RGS2 NUP62 NUDT2 TBC1D5 CACFD1 C1orf50 TSPYL1 SLC7A2 PPM1F TTC31 SUMO3 PDE4A PRCC PSKH1 FGL2 FDFT1 CSNK1G2 NOCT ABRAXAS2 DCAF10 DHRS3 THOP1 CCNT1 MEDAG MEF2A PAFAH2 ELOF1 GCHFR CPXM2 ATPAF2 CD2BP2 NDUFV3 ZNHIT2 CDK10 KDM2A PEG3 NOL3 NR1H3 KAT6B CCNK AKAP8 MYOG HEXIM2 PDE7B EML4 CUL4A PLPBP UBIAD1 MAPT RAB24 FBLN5 FKBP5 UBALD2 USP12 EP300 CEP19 ZNF7 SIGMAR1 FITM1 MTMR3 ANKIB1 SEMA6C TBX15 AEN CLK3 MED13L NAXE RNF217 MYBBP1A CNN1 BET1L MRPL28 NTMT2 VWA1 DIAPH1 POLR2M ROGDI PPARA CDIPT PDIA4 WDR45B PPP2R5B NHERF1 TET2 LAMTOR1 MON1A MAMDC4 PLCB3 C19orf25 GAPVD1 E2F6 CLDN12 C1QA IQSEC1 AUP1 GDF9 OGDH LENG1 CAVIN4 PPM1G ZNF768 CYBC1 PEDS1 MACF1 DOCK9 NFYC ZBTB9 SMG7 FAT1 ZNF428 GPX7 THAP11 UBE2L3 GATD1 OTUD5 ENHO TERF2 GBP1 FBXO31 TMEM127 KLHL22 WHAMM TMEM100 SPRING1 FAM50A ABL2 RCC1 FNDC1 ZNF274 CDK12 SEMA3C EIF4EBP1 SERPINH1 POP5 MORC2 ZEB2 MRPS2 DOLK ARHGEF6 GOLIM4 RRP8 FYN BCL7A ELOVL1 KCNA5 CBFA2T3 WDR97 SAR1A SETD7 VPS9D1 CREB3L2 CHCHD5 CUTC RNF19A CLINT1 SYNPO2L MGMT PRPF18 DYRK1B PCBD1 ZNF777 RAB11B GRHPR PDE7A SCAND1 HARS2 GRPEL2 VIT FAM131A RAB9A RAB22A PDE4D CAPN15 HOXD9 ZDHHC18 FDPS PI4KA EGLN2 CDC42BPB DFFA COL5A1 RALB MRPS33 RBM38 ZDHHC7 KDR MYCT1 IKZF5 MXRA8 DDX54 ZNF250 DAXX TXN2 RPP25L RHOT2 ASXL1 SMTNL2 GPC1 RHOJ PSEN1 LZTR1 PPP1R3B TBL2 IRF1 PHACTR2 TNIP1 ABHD12 UBE2J2 EFHD2 INTS11 SLC29A2 ZCCHC14 STARD3 PSMD4 SLC29A1 SCAP TM9SF4 ARRDC2 PSME3 ALS2CL NPEPL1 UQCC1 ASB1 MRPL44 ACTMAP DLG5 CLUH ZFTA ZNF641 RRP7A SLC25A44 NOL6 MRPS26 SUPT4H1 SAC3D1 TIGAR PRKDC MRPL40 SLC8A3 MRM1 CCDC9B SYNJ2BP SMPD4 KCNJ11 FBXL3 PDZD8 KLHL12 CACNA1S TLK2 CBLB MTMR10 HMOX2 NRBF2 SLC10A3 OGT EVI5L TMEM9B ACTR8 MKRN1 ZHX2 RBM22 C10orf71 RCC1L C14orf119 AVEN MTMR1 S100B SPTB ADD1 DNAJC18 NUP98 RTF1 TSC22D2 MAPKAPK3 FRMD8 NME2 QRICH1 TSPAN14 EPC1 DUSP6 DESI2 MICOS13 DAG1 BRD3 MMP11 SP2 ATN1 ZHX1 GNA11 SLCO5A1 CCN2 YPEL3 TANC2 AVPI1 RBM4B TM2D2 NR2F6 PAN3 MYLK2 INPPL1 MRPL38 CDH11 OAF TXNRD1 TINAGL1 MRPL17 SGSM3 KCNA7 BRAT1 GALNT11 KLHDC4 KDM4B TUBG2 SPPL2B PKN2 GNB1L TMEM115 SWSAP1 PRPF31 UBE2O TRIM39 GLT8D1 KDM1A PFKFB4 ENDOG ELP6 CNPPD1 ACADS DGCR2 MKNK1 SMYD5 QPCTL POFUT4 ENTREP1 ZNF628 CSRNP1 PRKRIP1 PI4KB STC2 TIA1 GRK2 POLR2C ISLR USP2 TAF8 G6PC3 RFFL PER1 TEPSIN FUT1 GAB1 KCNH2 SLC25A30 PCBP4 CNP NMT1 GAREM2 ZBED5 SSH3 BAZ1B GALNT10 ST3GAL1 C8orf82 TEAD3 EIF6 SLC25A29 TIMM44 TPRG1L ATP2B3 RILP RNF4 RANBP3 LMF2 SIX1 KLF6 LRRC41 ROBO4 TRIM66 CNOT9 TNFAIP1 KDM7A NEU3 SLC31A2 B3GALT6 MAU2 ECE1 ADI1 FEN1 CCDC69 MDM4 PTPN21 ERLIN2 MIDN CCDC71 TMEM129 LHFPL2 KCTD6 EWSR1 UBE2Z FRAS1 RELB ITPK1 STARD7 C1QTNF5 POLR1C LRIG1 TXNDC15 FBXO32 RNF40 FAM3A KLHL25 NDUFA10 NOP2 RPRD2 PCYT1A NOTO DDX49 ZC3H12C TBX2 CPT1A GDE1 COA3 FZD4 PSEN2 NR2C2 PDIK1L COG8 APOA1 TOMM40 MID1IP1 PRR22 RLF KLF3 SH3BP5L TUSC2 TMEM167B LARP4 HSPB3 MAPK8IP3 FN3K PABPN1 CTXN3 COL6A2 CTNNA1 MAN2A2 NCOA5 LCLAT1 CDC42EP1 DBNL NRIP1 CNKSR3 FOXK2 RPL13 SH3GLB2 NTHL1 FEM1B CLCN1 STK11 MYLIP THTPA HS6ST1 ZNF518B ECSIT DAGLA TMEM214 ERCC4 DTNBP1 TAF1C TRIM41 CCL21 HYAL2 PHLPP1 KDM8 GOLPH3L IFNAR2 SYT12 JMJD6 FOXRED2 TMEM51 RTF2 TUFM MAP2K6 ACSS1 TBL1Y BAP1 RXRB IFNGR1 HADHA RNF122 BRMS1 PPP1R3G PBX2 ZNF524 VEGFB TOR1AIP2 ACAA1 PTPRM CD151 SGK1 RAB8A DEDD FIZ1 FAM13A GDPGP1 ZNF76 LMO4 GARRE1 SUPT7L ARPC5L SGMS1 MUSK PUS1 TRNP1 NEDD4L TRNAU1AP STX5 PIGQ AXIN1 TIMM13 ANTKMT DNASE1L1 PALS1 CAPN1 EGLN3 LNX2 LEMD2 NSD1 DENND2B CORO6 ZSWIM8 WDR33 SUSD6 SAFB2 ACKR3 TMED9 MAGIX PIGU NDUFAF3 VAPB SH3GL1 DDI2 CANT1 ACVR2B TTL ANKRD9 ZNF526 TFIP11 EMC10 GPS2 CD44 B3GALT4 GRAMD1A GLI4 RDH14 SLU7 SLC39A13 MED18 RNF185 ELMO2 TP53RK TFEB

Column: 12864_2017_3719_MOESM6_ESM.xls-Book1_Specific_genes_in_LM-Unnamed_6
Caption: Although some m**6**  data 4. Different peaks related methylated genes in muscle and adipose tissues. (XLS 2947 kb)
Genes (1941): FLOT1 SPTB KLHL30 ACVR1B GET4 RGS2 GARIN5A TGOLN2 RPL31 SENP6 RPL13 HADHA MED15 KCNN3 TJP2 SPAG9 ITGB1BP2 CHD7 TRIM72 FAM32A MKKS GRB2 PLCB3 IGSF3 NUDCD3 NUDT4 PSMD6 SAMD8 UBIAD1 TAF1C VPS28 ADAMTS8 CDK9 PPP2R5A RBM24 RNF122 CD63 KAT7 DCAF1 RXRB SVIL PTAR1 CDNF FBXL5 DAGLA KDM1A LAMP1 MIB2 TMEM214 SAMD4A MCL1 TTYH2 SCARA3 GEMIN5 PPP1R8 CEP85L GASK1B LRP12 MTMR10 KLB OTULIN AARS2 MSRB1 VPS11 MAMSTR RPS6KB1 CCDC124 PPRC1 LAMB1 ZNF281 KERA GALNT11 KTI12 MTMR1 MAP2K6 GMPR SPPL2B PPP1CC EIF4EBP2 ZNF703 CDK12 DNAJA4 MYBBP1A LMAN2L PRXL2B FBXL4 PHF12 LRRC14 WNT4 BCKDHB EIF1AX RAB24 NFE2L3 TUFM FN3K ARRDC2 MAPK8IP3 PHLPP1 SH3GLB2 HYPK LMNA PBX2 STIM1 IMP3 LINGO1 FOXK2 STK25 NTN4 PRMT1 B3GALT6 TOMM22 AHCYL2 TXN2 CRLS1 PPP4R3A RBM42 BIRC6 UBE2L3 ZNF696 TBC1D16 PDE7B CLK3 CUTC POLG ST6GALNAC6 DTX2 LENG1 LRRC47 GLT8D1 AGPAT2 MRPL44 SHISA2 NUP62 FAM3A ZDHHC5 NSD1 SLC5A6 EXOSC2 PSMD4 FAM174A MICOS13 ARGLU1 PIGU ZBTB10 KIFBP CUL4A SLC22A16 PPP6R1 IRS1 NUFIP2 TRRAP SUPT7L CCDC69 ZNF516 BACH1 FEM1A HDAC2 SLC25A25 YKT6 NMRAL1 QRICH1 PRP4K ZDHHC18 SLC41A1 PROB1 USP54 LNPEP CILP EGFL7 USP30 ENDOD1 HEXIM2 GSK3B KMT2D CD44 ST3GAL1 APBB3 CD99L2 DDX47 RAB11B RICTOR CCDC6 MAP2K4 HSPB3 BACH2 FBXO32 AMOTL1 TNFAIP1 RPRD1B HR PSME3 ZNF777 CACNA1S FAF2 POLR3K ABCD1 RIPK2 ZNF134 SPCS1 MYOG PFN2 UNC45A CHRNB1 SMYD5 YWHAH DUSP7 RAB8A RNASEH2A KLHL20 BCAT2 UCP3 LRRC20 COL6A2 DPM3 HPS6 ZCCHC14 PPP2R1A LCLAT1 AKT2 SLC16A1 PIGY TSPAN14 COG8 OGT CCSER2 NUMA1 BCL9L EIF3A BET1L CARNS1 REPIN1 PRPF19 PAN3 MMP19 TPM1 MEF2A CDC42BPB PDIA4 YAE1 BMPR2 SHC1 MPV17L2 NT5C1A ACSS1 FAM110D RBM20 PCNX1 HOMER2 MMP15 TAPBP CRTC2 ASB2 GALNT15 RBM23 ZNF629 MIF GPC3 NECAP2 PRPF38B DENND2B DHRS3 RAB18 NOP53 PFN1 FNTB DICER1 PPP1R9B CNPPD1 MMP14 PHPT1 TEPSIN FMOD ZNF333 SLC43A2 GEMIN7 DDRGK1 RSPRY1 BNIP3 FBXW5 JMJD6 TEAD4 PDP1 ACSM5 SLC60A2 ACTR8 RIOK2 PABPN1 LRP10 TMEM160 CACNB1 DNPEP ZBTB48 SMTN ABRAXAS1 MRPS27 TPD52 IGHMBP2 SMARCA2 TRAPPC12 TXNRD1 ANKRD50 RGMA PRR22 PAFAH2 CHST10 RAB3GAP1 HARS2 ZNF511 RORA SAC3D1 KCTD20 SNRNP70 PCBP4 C1QTNF1 GARRE1 FHIP1B PET100 ZNF503 VWA1 OAZ2 ETF1 PER1 PIP4K2B SGSM3 DYNLL2 SLC25A28 JAGN1 ZER1 NDUFS6 TBCB GJA5 NEK9 ARID1A SDF2 BRD10 EDF1 B3GALT4 TRABD ZNF862 RALB LIMK1 ACTN4 GOLGA4 DESI1 RNF217 TRIM8 TTL BRMS1L VIM SPTSSA FAT1 RNF4 BTBD9 TUBB2B COL6A3 DUSP6 LAMTOR2 FDX2 IQSEC1 KLHDC2 ENAH CSRNP1 ATG13 PSMD7 PHLDB1 POP5 UBD HSPBAP1 MACROH2A1 ANKLE2 CD151 PRSS23 CAVIN3 SEPHS2 SAR1A CA14 TSEN34 RNF7 KIF1B DUSP26 BRD4 SH3BP5 RHOBTB2 MRPL46 FITM1 PANK4 WDR33 RHOU KIAA0513 PRCC SLC7A8 KLF16 MRPL3 MINDY1 UQCC1 ABHD2 MLXIP MRM1 IKZF5 EXOSC4 THBS1 LIPE CARHSP1 THAP1 G6PD BRIX1 FZD4 RBBP7 CCN2 PLPP1 PMF1 B3GAT3 MAP4 ARHGEF12 SETMAR SLC2A4 PXDC1 NNAT LMCD1 RRAGC UBE2J2 FEM1B RETREG3 ASB1 GPC1 RBM15 BSDC1 THSD1 RTF2 TMEM177 EIF4EBP1 CSNK1G2 ANKHD1 FLAD1 SMTNL2 FYCO1 CLCN1 DOT1L SGMS1 TBC1D13 DHX30 EFHD2 KCNA5 KDM4B NR1H2 ZFP30 SWSAP1 TASOR2 FIZ1 ZIC1 ZNF154 EPM2A FGL2 KLC2 SSR2 NELFB SNTA1 EXTL3 AR AKIRIN1 ZNF687 GRPEL2 SYT12 HEY1 PECAM1 MYPOP GPS2 GORASP2 PCBD1 DAB2IP EFTUD2 ART1 RPS19BP1 NARF ARAF SMAP1 RPS6KB2 DMPK AGPS C19orf25 ACTR5 HOXC6 WRNIP1 ZFP28 ATG4A LRCH3 BRF2 PRRC2C BCL9 C10orf71 S100A16 COLGALT1 RAMP1 SLC25A29 VPS37B TBC1D17 RILPL1 SUMO3 LENG8 RELB RRAGD CNOT9 MICU1 MAP4K4 ANAPC15 PSEN1 FAM193B TMEM120B POLR1D ANKRD9 ELMO2 ZNF524 VANGL1 DUSP28 ARHGAP24 VASH2 SPR CTSC YIPF3 UBXN6 DHRS4 BYSL WAC URI1 ERF LRRC30 PSMG1 TAF5L SLX9 DGCR8 PTPRG TBX2 C1QTNF5 KCTD12 PAQR3 ADPRS METTL1 GNA12 OTUB1 PRUNE1 GATD1 ZFY MRTFA ZBTB17 UBAP2 SETD7 ANTKMT CDAN1 CLEC3B MKRN1 MEX3C PUS1 DHX34 YPEL3 RBM8A ZNF274 LIN52 RNF19B MACF1 RAB22A ELOVL1 SRPK1 MRPS26 CEBPZ FAM13A KLF3 IVD LARP1 TNK2 OBSL1 FRMD8 ZNF282 RNF40 FSCN2 NAA38 SPOP SERPINH1 KAT5 KIF5B MAGIX TM9SF4 MID1IP1 ELK3 MFSD11 CLDN12 NUDT2 PCCB TXLNB CTDSP2 PDE4D BTF3 SNX21 BOLA1 CIB2 MPI PTEN LAS1L MRPL9 MAPT TMED9 TGFBR2 ZBTB41 WNK1 INO80D LRIG1 NAXD ADCY2 C14orf119 PAIP1 POLR1C GNG11 TMEM141 USP21 ENG ROGDI LAMTOR4 RRBP1 ADSS1 BCAM PPP1R14B NRDE2 CAPN15 MRPL17 C1QA ACVR2B HES1 TPM4 AP1G1 DLG5 FBLN5 PLPBP FAF1 COQ8A THOP1 CD2BP2 THAP11 FEN1 UPRT FXR2 RAB9A MICALL2 CAMSAP1 DDX59 NOL3 ZFP36L1 ARX LHFPL2 ELK4 TACC3 RBM33 GMPR2 GRWD1 NDUFA10 MAPK1IP1L LMTK2 INPPL1 AKTIP AOC3 LDB3 ELOF1 GCHFR MXRA8 KLHL12 C9orf40 CNOT8 RGL2 CHD8 AVEN INSYN1 RANGAP1 WASHC1 TMEM131 CDKN2C EVI5L EXT1 EWSR1 PCGF2 IKZF2 TAX1BP3 ARID5A FOS SOX11 AXIN1 HVCN1 SYNE2 CSGALNACT2 TMEM51 HBEGF TRIM3 GPANK1 CCDC137 FRAS1 SEC14L1 CLMP PHC1 MEDAG FBRSL1 ABRAXAS2 MLH3 MPHOSPH8 SNAP29 ZSWIM8 TAF8 TRAPPC2L ZC3H12C DDR1 EML1 SLC75A1 TMEM167B CIC MYSM1 CHPF2 TMEM47 PRKDC SYNJ2BP PLIN1 CZIB DYRK1B MLLT1 C22orf39 GIGYF2 NTMT2 MBD3 SH3BP5L SRPK2 EGLN3 KNOP1 GNAS CST3 SOD2 TBL2 ZEB2 SETD2 ADPRHL1 NR1H3 LTBR RTF1 SSR1 BCAR1 MBNL2 SEC24A CARNMT1 ABCF1 CMTM6 ADGRL2 KCNJ2 NCK2 MAP2K7 CDK2AP2 AZI2 NMT1 USP16 TNS1 REX1BD PEMT TAF6L NT5M TUBG2 ACTR2 KBTBD4 ACAD9 MRPL40 ADD1 CARM1 AMBRA1 RNPEPL1 ANKRD2 YWHAQ TMEM259 FBXO28 GNB1L CLIC4 JOSD1 KLHL21 ZBED5 TMEM127 PTGFRN RHOJ BHLHE40 SCN1B KDM8 SEMA3C CIAO1 NR2F6 FUS MAX TSPAN17 CACNG1 PKD1 BMP1 TRIB1 AAR2 ERN1 SBF1 ANGPTL4 NUDT14 TIMM22 SLC20A2 CLPX GRB10 THAP12 FAAP100 SH2B1 ECHDC2 CCNL1 CNRIP1 DNASE1L1 EGR1 UBA1 ATF7IP TFPT SLU7 C19orf53 SH2B2 IGFN1 RRAD CMAS CHKB ADCY9 IRAK1 PDE7A PPP1R3B ZNF622 MRPL54 TSR3 TERF2 ZNF276 BOP1 OAF CTXN3 SLC25A20 TRIM7 ASB13 IFNGR1 MAN2A2 PPP2R5B NEU3 ADIPOR2 PSKH1 ARAP3 EIF6 LONRF3 SMPDL3B TMEM263 ANKRD40 PRELP CHLSN NSFL1C CAPN1 CNN1 DIAPH1 RRP7A KHSRP WIPF2 BAZ1B CLN8 FEM1C DDI2 SLC35F5 HUWE1 CIZ1 SENP8 NXN FLNC GYPC ADI1 GYS1 SLC35A4 ANKRD13C TBC1D20 ZFP36L2 SZRD1 TBCD ITPK1 PPP5C GGTA1 POLR1A SLC22A23 BAP1 LACTB FBXL3 SIX2 COA4 PRPF31 SMPD4 NXT1 GDF9 POPDC2 THAP7 SUOX PCYT1A UNC45B NFATC1 SURF4 EXTL1 CACTIN NFKBIL1 RRAS NRBF2 SUN2 PALS1 ARHGAP1 SPSB3 BCKDK C1orf174 THTPA THRB GRK2 HOXA6 MIEN1 TRAF3IP2 DR1 CAMTA2 IFNAR2 UBTD1 TPST2 RNF144B WIPI2 TSHZ1 LSG1 SLC29A2 GSE1 RIPK1 STX5 RBM48 DESI2 GOLIM4 TXNL4A RAB29 CRIM1 RCOR3 FAM47E-STBD1 ZBTB4 NDUFC1 BCL2L2 TSPYL2 PLCD4 DPT TFEB PACSIN2 USP2 ERLIN2 YJU2 RBM38 TMEM115 NUS1 TIPARP TRNAU1AP PDZRN3 HDAC5 SNTB1 HMOX2 NFYC DNMBP RAD23B ENTREP1 PEG3 LSM7 ILRUN POLR1E LRRC24 PIGQ APLP2 EGLN2 CCDC9B TASOR TIMM13 AKAP8 MN1 CPT2 LYSMD1 ATG4D IGFBP4 BLZF1 SERP1 NAXE ZNF48 CDK10 INTS3 RYR1 LDHD CHCHD5 LRRC66 RASGRP3 PPM1L OGDH ACSL1 CUL1 COG1 ADAMTS2 CHRDL1 AUP1 TUBB4B RAB11FIP3 KIAA1217 CTNND1 ATG9A NHERF2 SRRT KLHL33 MARCKS RUNDC1 CPD TMEM9B KCNT1 VGLL3 P2RY1 KCNQ5 DEAF1 WARS1 ARMC6 SIK3 MEMO1 TMUB1 KDM5C C1R ZNF436 MOCS1 NAA10 VPS9D1 GSK3A AP4B1 MYCT1 APP TMEM129 PCIF1 ZNF839 ATPAF2 ZDHHC7 ROBO4 ANO5 DNAJC18 NDUFV3 PAPOLA IKBKG CFD KLHL29 VEGFB RAPGEF2 TGFB2 PAN2 DCUN1D2 COX6A2 EMC10 TSLIG3C MMP11 THY1 RCL1 NMRK2 PFKFB4 ABHD12 ZNF384 DPP7 TAGLN TPPP3 SLC1A5 GPAT4 RBM10 WDR47 ATXN7L3B BTBD3 RNF146 GAB1 UBQLN1 ZMYM2 TMEM132A SEMA6C COL5A1 SYNPO2L ETS1 PGAM1 TINAGL1 TMEM43 ERI3 ABL2 VIT DUS1L HSD17B8 GBP1 NTHL1 PTPA SLC9D1 LHFPL6 SAFB2 LARP4B MCRIP2 TNKS2 ACADS MRPS11 MRPL28 LYSMD2 ZNF428 ZSCAN12 PREB ERLIN1 ATG3 WDR5 FKBP2 CYB5B ILK SDHB CCDC86 CSNK1A1 CDC42EP1 ATP6V1F NOSIP MTRFR MBTPS1 KLHDC4 RPP25L PKDCC CALCOCO1 DENND4B HNRNPH2 E2F4 SIDT2 RALBP1 CCND3 DGKZ NEO1 MRPS2 LMOD2 ENHO CTR9 MTMR3 USP12 UQCC4 KCNB1 ATP1B4 DELE1 NAA15 TBC1D4 NOTO HEXD CRTC3 C1QC GAMT KDM2A PDIK1L SUPT5H TOR1AIP2 SLC16A3 PENK SYVN1 OLFML3 SGMS2 ARVCF SLC25A38 SGPP1 PTGES2 ERCC6 PDAP1 GNA11 STARD7 MEF2D ZBTB34 PABIR1 PITX3 ATP2B3 CCDC71 PLA2G12A PUF60 TELO2 MMACHC SNX19 RNF19A CCNT1 VAMP8 SRL E2F6 ASB10 APOE RETREG2 PSEN2 XK RUNX1 UQCRQ ZBTB11 PDP2 STX16 RAB8B GNPAT CEP19 SOCS5 HIPK1 STAT5A AMZ1 PDCD5 RCC1L MYO18B SLC25A43 ST6GALNAC2 C19orf47 INIP USF3 LNX2 SOCS7 HARS1 ZRANB1 JAM3 DST MYOC DHX32 PPIP5K1 ZNF641 DAG1 ENPP1 TFIP11 CDKN2D DCAF10 CNOT11 NTF4 CREBBP OSR2 PRR14 CACNG6 KLF4 TUT4 NIPBL MAU2 TMEM243 TACC2 KDM6A CSRP1 SCARA5 KIAA0408 NFIL3 TMEM59 SCAP STAU1 C8orf82 APOA1 INO80C EPC1 TBX18 KAT6B CALU USP24 ANKRD39 BIN1 ECE1 BBLN LMF2 PPFIBP1 PYGO1 SUSD6 SCAF1 NOP2 ADGRA2 RNF6 FAM53B POLE3 MRGBP CRKL CRELD1 COMMD4 SYAP1 BACE1 TNS2 DDX28 PPARGC1A CDH15 BRD3 KCTD2 LMO4 SNX27 DUSP23 MTFMT TACO1 TIMM44 PARP3 ANXA2R MRPS24 MED1 BAG5 PERM1 UBE2O PEDS1 UBE2Q1 DUSP29 CCDC88C S100B MRFAP1 PPP1R3F VPS51 MRPS33 BRAT1 POLR2C ZNF398 HYAL2 FKBP8 MED18 IL1R1 CLUH DDX54 STARD3 TIA1 RHOQ TEX2 ZNF213 PODXL2 QPCTL DAXX KLHL18 MUS81 SNRK GLG1 MICALL1 NDUFAF1 UAP1 CHD9 NCLN COIL KMT2E RFFL NPEPL1 C5orf15 GID8 RNF185 TIGAR CASZ1 IGFBP6 YIF1B TPM3 ESRRA MSL2 DRAP1 SUGP2 PITHD1 HSF1 DET1 FAM50A CDC37L1 MGMT ABCC5 NTMT1 MED27 SLC25A44 VPS13D IRGQ LZTR1 POLR3A PPP2R1B HCFC1 DNAJB2 RNF157 RRP8 SFRP2 FAM131A TMEM204 AFF4 SRSF11 MEN1 SART1 PTOV1 MOCS3 DOHH CCNK TPRG1L ACBD6 DDX49 UNKL LAMB2 GRN FBL LRRC8A ACBD3 HDGF KLHL28 BCL7C EDC3 TRMT6 KLHL22 WBP11 TNIP2 SDF4 CLCN3 PXYLP1 RUFY1 TM2D2 AKIRIN2 LETM1 CNOT12 RITA1 MYLIP TDRD7 CYBC1 HS6ST1 RCN3 ATXN7 GRAMD1A RDX KANSL1 MAVS MAP3K14 PHLDA3 RAB21 RCN1 NEDD4L PPP2R5C SGK1 METTL13 FNDC1 UPF2 CHMP4B SLC29A1 ALKBH5 TP53RK PPTC7 RPL36A RIC8A MED13L SMARCD3 ZNF319 ZNF445 GLI4 MDM4 RDH14 FDFT1 PPM1F CD164 SLC67A2 DVL1 NFKBIB TMEM100 EMSY TRAF2 ARL6IP4 PPP1R35 ANGPTL1 PRPF18 PALB2 CREB3L2 SSH1 LARP4 SUPT4H1 EMC9 ZNF768 KIAA2013 FDPS SLC39A13 SAP18 CBFA2T3 PPARA ARPP19 RPP38 WDR97 TRPC4AP HOMER3 ZNF408 FBXO31 LRRC8B TMEM80 PIK3IP1 CEP85 LRRC41 ELP6 NDUFAF3 NHERF1 PI16 CCNY ANGPTL2 TAF11 SMG5 TTC31 FKBP5 SMIM12 RALY KSR1 FRZB NAA30 ZC3H6 LRCH4 H1-10 RANGRF ITGA6 DFFA VPS72 PUM1 NCOR1 CAVIN4 MYH9 GHR OGA GTF2F1 CPOX PRMT2IP POFUT4 CD34 PDE4A ZNF76 NOL6 ZNF628 LONRF1 ADRB2 FYN CANT1 SELENOO MAPKAPK2 TUBGCP6 SERPINE1 ACKR3 CLTB SCN4A TERF2IP MSL1 STARD10 MAZ ANKRD17 USP19 MTA2 DCUN1D5 CNKSR3 ZHX1 AEBP1 SLC25A19 SATB1 SRPK3 ITM2B RNASEH2C ENSA TEX264 NFKBIA GAPVD1 RCSD1 ADCY1 SUDS3 ACAA1 RPS6KA2 USF1 DAZAP1 GTF3C1 TBL1Y ZNF410 HPS4 ELF1 PCED1A CPEB3 WNK2 BLOC1S5 OGFOD1 DBNL ZFAND2B YWHAG CHMP1A MIER2 SYNM BEST3 CST6 PPP1R16A DNAJB1 SLC12A2 ARPC5 SRP68 MORC2 ANAPC11 JPH1 PPM1J TSPYL1 SLC31A2 CLK2 NOS1 ANKIB1 IGFBP7 LRRC42 C2orf42 STC2 ZNF692 MXRA5 BLTP2 HNRNPA0 C2CD3 C1orf35 USP38 TRIM39 DAB2 RABL6 RAPSN PPP1R12C MSANTD2 PPP1R12B NENF LEMD2 TSG101 ABHD17A MORF4L1 SLC8A3 AKT1S1 KDM7A G6PC3 ATP6V0E1 TCAF1 RPAP1 ARID5B ARL2BP RANBP3 GLMP FAM78A COPS9 D2HGDH FSD2 XPO6 RFXAP CDC37 TEAD3 LUC7L LZTS2 CCN1 COMMD9 DEPTOR SPRING1 SLC7A2 IGDCC4 VPS18 VAPB MXD4 ATG14 TTC9 ZNHIT3 PRKRIP1 CC2D1A MKNK1 RBM22 FAM8A1 FBXW4 CLU MAMDC4 VCPIP1 PPP1R3G PQBP1 PURG AIMP2 SPOPL PTCD3 PICK1 NCOA5 ZCCHC24 FKBP4 ADCK2 GOLPH3L CLIC5 GDE1 ATN1 CCDC51 PRDX4 VCAM1 PSMD2 ICMT WHAMM TTI1 TBX15 BPNT2 SEMA3B DCAF7 ARID1B DCTPP1 PREP LRFN3 GPX7 TLK2 BAG1 TLE4 NR2C2 ZNF148 ERCC4 FOXO1 VKORC1L1 BCL7A PLEKHJ1 FUT1 CIPC GEMIN6 UBE2QL1 PAG1 DUSP10 ZEB1 PTPRM INSIG1 STX6 ZNF598 CLN5 ATXN1 MIDN MRPL38 DHX9 GET3 CENPV BSCL2 KY GSTZ1 PIGO TOMM40 SIX1 ECSIT APBA3 TNRC6C NME2 KAT8 SLCO5A1 SYMPK JOSD2 ZNF75D CBFA2T2 AIFM1 NOCT PHKG2 TRIR PPP6R2 BAZ2A PLPP7 GLRX5 DVL3 SLC44A2 ASXL2 TXNDC15 TSC22D2 PYGO2 IAH1 AEN SP1 MLEC CAMK2D PPP1R10 KCTD6 GBA1 OTUD5 CCAR2 RTP3 ZNF202 TBC1D25 ARPC5L CTNNA1 TRIM66 PI4KA DERL1 EML4 GAREM1 PARP1 RABIF SH3GL1 LRG1 MAML1 DDT SMG7 BCL3 KCNJ11 BRMS1 COX17 TADA2B FOXN3 TRIM27 DEDD ANKRD10 MLLT3 ZFTRAF1 SLC10A3 KLF6 AK1 DGCR2 RING1 NANOS1 MAPKAPK3 JARID2 CORO6 CCL21 UROD CBLB PRRC2A FOXO4 SLC25A36 TRIM41 SEMA4D SCN4B GADD45GIP1 RASIP1 PODXL GNPTG NDUFB2 WDR45B ATG16L1 C8orf33 NR2F2 RCC1 POLR2M KCNH2 MAP3K10 RAPGEF1 PRKAG3 OLFML2B MYC KLF11 NUP98 PPP1R14C KIAA0232 DHX8 POLR2E ALS2CL CALR PPARD STK11 RPRD2 MFAP3 EMC8 CYBRD1 ZHX2 SLC44A1 GRHPR RARRES2 CTU1 WDR82 SLC25A30 CHPF UBALD2 ARHGAP31 SIGMAR1 FUNDC1 MAPK12 LAPTM4B NUDC HMGN2 PLIN4 WTAP ULK2 ZFTA FASTK RANBP1 DNMT3A DDX56 F3 TPRA1 TBC1D5 DDX17 KLF5 JMJD4 MYLK2 DTNBP1 KCNJ8 GOSR1 ASXL1 KCNA7 LAMTOR1 CNP WNT9A CLINT1 UBE2G2 INTS11 USP32 EHD1 ZNF691 AMIGO1 SLMAP PTPN21 HTRA1 TUSC2 CIAO3 AVPI1 GGNBP2 ECI1 RBM4B UBE2Z SSH3 GRPEL1 NEURL1 TET2 FUNDC2 PSMG4 MPC2 PCF11 UBALD1 PEBP4 MAFF ZNHIT2 EP300 SCAND1 COL6A1 NRIP1 SAV1 STRIP2 MED13 CACFD1 ADGRF5 MAGEH1 MAST2 TNIP1 NAA50 DOCK9 IFIT1 AKAP8L RAB10 CDH11 RILP ZNF697 PRKACA PDE4C CCDC9 SEC22C MICAL3 EMC4 SETD1A PHACTR2 SLC22A5 SLC16A5 B3GNT3 TRAK2 C1orf50 PKN2 MON1A SP2 ARHGEF6 PLAU DDIT3 HLF RAVER1 IRF1 FHOD3 PPIH NPR1 SYNC TMEM203 MTMR14 PPM1G PPP1R3D SSU72 FOXRED2 CPXM2 MON1B NOP14 SIX4 SIRT3 CIB1 EHD2 BTBD2 PLEKHM1 BICRA GPRC5C FBXO21 HOXD9 SBK1 MAPK14 PC RNASE4
